Paper: PMC8047479 (part 1 of 3)
Source: Rummagene, which extracts columns of genes from supplementary tables. Genes are given as human symbols even where the study used another organism, and not in the table's order.

Column: fonc-11-587479.nxml--Symbol
Caption: coefficients derived from the LASSO algorithm to determine risk scores for each sample ( **Table 1**)  The mitochondrial-related genes in the prognostic classifier associated with HCC in the TCGA data setHRACOT7ADPRHL2ATAD3ABSGFAM72APDK3PDSS1RAD51CTOMM34TRMU
Genes (11): ADPRS ATAD3A RAD51C PDSS1 TRMU TOMM34 BSG RUMY1 ACOT7 PDK3 HR

Column: Table_1.xlsx-Sheet4-Unnamed_1
Caption: sets related to mitochondria and 1571 unique genes were ultimately screened as Mito-RGs ( **Supplementary Table 1**)  Click here for additional data file
Genes (13): RAB32 COQ7 NDUFC2-KCTD14 TSFM TIMM10B TOMM6 ATP5PD BCKDK TIMM23 PET100 COX4I1 COX6B2 ABCB6

Column: Table_1.xlsx-Sheet4-Unnamed_2
Caption: sets related to mitochondria and 1571 unique genes were ultimately screened as Mito-RGs ( **Supplementary Table 1**)  Click here for additional data file
Genes (15): ATP5MG TOMM6 TOMM40 DBT COX6A1 TIMM10 PPIF TAMM41 TIMM23B TIMM23 PDZD8 ATPSCKMT PET100 PARK7 TIMM13

Column: Table_1.xlsx-Sheet4-Unnamed_3
Caption: sets related to mitochondria and 1571 unique genes were ultimately screened as Mito-RGs ( **Supplementary Table 1**)  Click here for additional data file
Genes (20): CPT1A LRPPRC NDUFA11 TIMM17B OPA1 TIMM22 TIMM10 PET100 TIMM23B TIMM23 LYN TOMM20L ACSL4 NDUFC2-KCTD14 ABCB6 TOMM6 BCKDHA ATP5MGL MTX2 COX6A2

Column: Table_1.xlsx-Sheet4-Unnamed_4
Caption: sets related to mitochondria and 1571 unique genes were ultimately screened as Mito-RGs ( **Supplementary Table 1**)  Click here for additional data file
Genes (19): OPA1 BCKDHB ATG14 COQ6 MT-ATP8 AGK MT-CO1 NDUFC2-KCTD14 NDUFS7 TIMM23 SAMM50 TIMM9 TIMM17A FUNDC1 TOMM5 TRAP1 PLA2G4B TIMM17B TIMM23B

Column: Table_1.xlsx-Sheet4-Unnamed_5
Caption: sets related to mitochondria and 1571 unique genes were ultimately screened as Mito-RGs ( **Supplementary Table 1**)  Click here for additional data file
Genes (21): MTX3 NDUFC2-KCTD14 ATP5PB AASS TIMM23B TIMM17A DMPK COXFA4 DNAJC19 TIMM8B STAR KGD4 SUCLG2 TOMM7 PAM16 TIMM17B RAB38 BCL2L10 PPIF TIMM29 MT-ND1

Column: Table_1.xlsx-Sheet4-Unnamed_6
Caption: sets related to mitochondria and 1571 unique genes were ultimately screened as Mito-RGs ( **Supplementary Table 1**)  Click here for additional data file
Genes (17): MICU1 DHRS2 COXFA4L2 TOMM20L COQ4 TOMM22 KGD4 PPIF ABCB6 ZFYVE1 MT-ND2 GRPEL2 ATP5MC1 BCL2L11 SLC8B1 AFG3L2 TIMM17B

Column: Table_1.xlsx-Sheet4-Unnamed_7
Caption: sets related to mitochondria and 1571 unique genes were ultimately screened as Mito-RGs ( **Supplementary Table 1**)  Click here for additional data file
Genes (15): PINK1 ATP5MC2 TIMM17A IMMT MICU1 MRPS31 MT-ND3 TOMM5 ROMO1 COQ3 TIMM23B UQCRC2 TOMM6 FIS1 STX17

Column: Table_1.xlsx-Sheet4-Unnamed_8
Caption: sets related to mitochondria and 1571 unique genes were ultimately screened as Mito-RGs ( **Supplementary Table 1**)  Click here for additional data file
Genes (16): ARMCX3 PPIF TIMM10 TIMM17A RIDA TOMM40 TIMM17B MBOAT7 MTX1 TOMM40L UQCRFS1 ATP5MC3 COQ8A MICOS13 MT-ND4 CMC4

Column: Table_1.xlsx-Sheet4-Unnamed_9
Caption: sets related to mitochondria and 1571 unique genes were ultimately screened as Mito-RGs ( **Supplementary Table 1**)  Click here for additional data file
Genes (17): COX11 ATP5ME GLYAT ATP5PD TOMM7 BCKDK DUSP21 AFG3L2 MT-ND4L CANX TIMM21 COQ7 COXFA4L3 GDAP1 TOMM20 TIMM23 GLYATL1B

Column: Table_1.xlsx-Sheet4-Unnamed_10
Caption: sets related to mitochondria and 1571 unique genes were ultimately screened as Mito-RGs ( **Supplementary Table 1**)  Click here for additional data file
Genes (17): APOOL RHOT1 ATP5MG TIMM23 ATP5PF DNAJC15 ANKZF1 MT-ND5 BCKDK MICU1 TIMM17B COX4I2 CEBPZOS SERAC1 NDUFAF5 TOMM70 IMMT

Column: Table_1.xlsx-Sheet4-Unnamed_11
Caption: sets related to mitochondria and 1571 unique genes were ultimately screened as Mito-RGs ( **Supplementary Table 1**)  Click here for additional data file
Genes (16): NDUFA1 TIMM17A SYNJ2BP COX5A SLC25A6 NDUFC2-KCTD14 MTLN PET117 ATP5MF WARS2 FATE1 COQ8B MICOS13 AFG3L2 MICU1 MFN1

Column: Table_1.xlsx-Sheet4-Unnamed_12
Caption: sets related to mitochondria and 1571 unique genes were ultimately screened as Mito-RGs ( **Supplementary Table 1**)  Click here for additional data file
Genes (13): MFN1 CNR1 NOA1 ETFDH TOMM40 IMMT TIMM17A ABCB6 PAM16 ACAA2 NDUFA2 ATG5 DNAJC11

Column: Table_1.xlsx-Sheet4-Unnamed_13
Caption: sets related to mitochondria and 1571 unique genes were ultimately screened as Mito-RGs ( **Supplementary Table 1**)  Click here for additional data file
Genes (14): TIMM44 TOMM40 TOMM20 ATP5PD PISD BAK1 NDUFA3 GRPEL1 CEBPZOS TOMM22 COQ5 PARK7 COX11 DNM1L

Column: Table_1.xlsx-Sheet4-Unnamed_14
Caption: sets related to mitochondria and 1571 unique genes were ultimately screened as Mito-RGs ( **Supplementary Table 1**)  Click here for additional data file
Genes (12): ABCF2 MICOS13 PITRM1 PINK1 NDUFC2-KCTD14 MRPL28 TIMM50 ATP5PD CPT1A COXFA4 ATP23 MPC2

Column: Table_1.xlsx-Sheet4-Unnamed_15
Caption: sets related to mitochondria and 1571 unique genes were ultimately screened as Mito-RGs ( **Supplementary Table 1**)  Click here for additional data file
Genes (10): NDUFA11 MRPL28 ATP5MG TOMM40L NDUFA5 FUNDC2 COQ2 ABCB6 COX17 APOOL

Column: Table_1.xlsx-Sheet4-Unnamed_16
Caption: sets related to mitochondria and 1571 unique genes were ultimately screened as Mito-RGs ( **Supplementary Table 1**)  Click here for additional data file
Genes (10): FUNDC1 COX18 TXNRD2 TIMM23B TOMM20 NDUFA6 BNIP3 MTX2 DNM1L DNAJC19

Column: Table_1.xlsx-Sheet4-Unnamed_17
Caption: sets related to mitochondria and 1571 unique genes were ultimately screened as Mito-RGs ( **Supplementary Table 1**)  Click here for additional data file
Genes (12): CLPX COA3 MUL1 DMPK COX4I1 PPIF ABCF2 TSFM NDUFA7 AFG3L2 TOMM70 MTHFS

Column: Table_1.xlsx-Sheet4-Unnamed_18
Caption: sets related to mitochondria and 1571 unique genes were ultimately screened as Mito-RGs ( **Supplementary Table 1**)  Click here for additional data file
Genes (11): COX6A1 NDUFA8 COX17 MGARP MPC1L PPIF MTLN MRPS30 TRAP1 IMMT FARS2

Column: Table_1.xlsx-Sheet4-Unnamed_19
Caption: sets related to mitochondria and 1571 unique genes were ultimately screened as Mito-RGs ( **Supplementary Table 1**)  Click here for additional data file
Genes (11): NDUFA9 TIMM23B CHCHD10 PARK7 ETFDH RHOT2 COX6A2 SLC25A13 AFG3L2 MTHFD2 LRPPRC

Column: Table_1.xlsx-Sheet4-Unnamed_20
Caption: sets related to mitochondria and 1571 unique genes were ultimately screened as Mito-RGs ( **Supplementary Table 1**)  Click here for additional data file
Genes (11): LRRK2 CERT1 GRPEL2 TOMM20 IMMT ABCB10 NDUFA10 MICOS10 TRAP1 SLC25A15 CLPX

Column: Table_1.xlsx-Sheet4-Unnamed_21
Caption: sets related to mitochondria and 1571 unique genes were ultimately screened as Mito-RGs ( **Supplementary Table 1**)  Click here for additional data file
Genes (11): AASS MFN2 SDHAF4 NDUFAB1 PYURF PISD ME3 COX6B2 MT-CYB COQ7 MRPL3

Column: Table_1.xlsx-Sheet4-Unnamed_22
Caption: sets related to mitochondria and 1571 unique genes were ultimately screened as Mito-RGs ( **Supplementary Table 1**)  Click here for additional data file
Genes (10): OXA1L MRPS30 MPC2 APOOL MRPS31 SLC25A13 TSFM MICOS13 PARK7 NDUFB1

Column: Table_1.xlsx-Sheet4-Unnamed_23
Caption: sets related to mitochondria and 1571 unique genes were ultimately screened as Mito-RGs ( **Supplementary Table 1**)  Click here for additional data file
Genes (10): MALSU1 TIMM17B ROMO1 FASTK SLC25A15 NDUFB2 COX16 NDUFA11 PPIF COQ2

Column: Table_1.xlsx-Sheet4-Unnamed_24
Caption: sets related to mitochondria and 1571 unique genes were ultimately screened as Mito-RGs ( **Supplementary Table 1**)  Click here for additional data file
Genes (10): NDUFB3 MRPL53 COX18 DHRS2 MICU1 CNR1 PRDX3 MPC1 LRPPRC CYC1

Column: Table_1.xlsx-Sheet4-Unnamed_25
Caption: sets related to mitochondria and 1571 unique genes were ultimately screened as Mito-RGs ( **Supplementary Table 1**)  Click here for additional data file
Genes (10): SLC25A3 COA3 TRAP1 MRPL54 ACOT2 NDUFB4 PEMT DNAJC19 IMMP1L COQ7

Column: Table_1.xlsx-Sheet4-Unnamed_26
Caption: sets related to mitochondria and 1571 unique genes were ultimately screened as Mito-RGs ( **Supplementary Table 1**)  Click here for additional data file
Genes (10): MRPS31 BCAP31 TAMM41 NDUFB5 TIMM17A CHCHD3 HTD2 CHCHD1 SLC25A4 MICU2

Column: Table_1.xlsx-Sheet4-Unnamed_27
Caption: sets related to mitochondria and 1571 unique genes were ultimately screened as Mito-RGs ( **Supplementary Table 1**)  Click here for additional data file
Genes (10): TOMM40 TIMM10B COX4I1 LIAS MRPL52 NDUFB6 PPOX TIMM17B MPC1L AASS

Column: Table_1.xlsx-Sheet4-Unnamed_28
Caption: sets related to mitochondria and 1571 unique genes were ultimately screened as Mito-RGs ( **Supplementary Table 1**)  Click here for additional data file
Genes (10): TIMM10 RIDA MRPL10 MCUB HAX1 NDUFB7 SLC25A13 COX6A1 HIBADH TOMM20L

Column: Table_1.xlsx-Sheet4-Unnamed_29
Caption: sets related to mitochondria and 1571 unique genes were ultimately screened as Mito-RGs ( **Supplementary Table 1**)  Click here for additional data file
Genes (10): MRPL3 CHCHD10 SLC25A15 GLYAT ATP5MGL DNAJC11 TIMM44 MICOS13 NDUFB8 COX6A2

Column: Table_1.xlsx-Sheet4-Unnamed_30
Caption: sets related to mitochondria and 1571 unique genes were ultimately screened as Mito-RGs ( **Supplementary Table 1**)  Click here for additional data file
Genes (10): NDUFB9 ATP5PD ATPSCKMT UQCRQ COA1 MICOS10 BCKDK NDUFA11 POLG2 NME6

Column: Table_1.xlsx-Sheet4-Unnamed_31
Caption: sets related to mitochondria and 1571 unique genes were ultimately screened as Mito-RGs ( **Supplementary Table 1**)  Click here for additional data file
Genes (10): DHRS2 AGK WARS2 NDUFB10 TIMM21 VAT1 CA5B GRPEL2 MRPL55 MT-CYB

Column: Table_1.xlsx-Sheet4-Unnamed_32
Caption: sets related to mitochondria and 1571 unique genes were ultimately screened as Mito-RGs ( **Supplementary Table 1**)  Click here for additional data file
Genes (10): COQ7 COX7A1 MICU1 DNAJC15 SLC25A19 MTERF4 NDUFC1 FDX2 OXA1L MRPL28

Column: Table_1.xlsx-Sheet4-Unnamed_33
Caption: sets related to mitochondria and 1571 unique genes were ultimately screened as Mito-RGs ( **Supplementary Table 1**)  Click here for additional data file
Genes (10): SCO1 FIS1 PEMT SLC25A6 TXNIP MRPS31 DNAJC19 HOGA1 NDUFC2 COX7A2

Column: Table_1.xlsx-Sheet4-Unnamed_34
Caption: sets related to mitochondria and 1571 unique genes were ultimately screened as Mito-RGs ( **Supplementary Table 1**)  Click here for additional data file
Genes (9): UQCR10 PARK7 MCUR1 TIMM17B ATP5MG COX4I1 NDUFS1 TIMM17A COX16

Column: Table_1.xlsx-Sheet4-Unnamed_35
Caption: sets related to mitochondria and 1571 unique genes were ultimately screened as Mito-RGs ( **Supplementary Table 1**)  Click here for additional data file
Genes (10): RIDA COX6A1 MALSU1 ARMCX3 PRELID3A TIMM22 ACAA2 SPG7 NDUFS2 COX7B

Column: Table_1.xlsx-Sheet4-Unnamed_36
Caption: sets related to mitochondria and 1571 unique genes were ultimately screened as Mito-RGs ( **Supplementary Table 1**)  Click here for additional data file
Genes (10): COX6A2 NDUFS3 GLYAT UQCC3 MPC1 TOMM40 MTX2 ACSM1 SDHAF4 NDUFS7

Column: Table_1.xlsx-Sheet4-Unnamed_37
Caption: sets related to mitochondria and 1571 unique genes were ultimately screened as Mito-RGs ( **Supplementary Table 1**)  Click here for additional data file
Genes (9): GRPEL2 AKAP8 NDUFV1 SLC25A3 TOP1MT APOO HAX1 COX11 CHCHD10

Column: Table_1.xlsx-Sheet4-Unnamed_38
Caption: sets related to mitochondria and 1571 unique genes were ultimately screened as Mito-RGs ( **Supplementary Table 1**)  Click here for additional data file
Genes (9): MRPL53 SDHAF4 NDUFS4 COX15 LOC102724023 GDAP1 L2HGDH YME1L1 TIMM44

Column: Table_1.xlsx-Sheet4-Unnamed_39
Caption: sets related to mitochondria and 1571 unique genes were ultimately screened as Mito-RGs ( **Supplementary Table 1**)  Click here for additional data file
Genes (10): BCKDK UQCRHL MRPL54 TMEM177 NDUFS5 ATP5PD CHCHD3 CLPX APOOL CPT1A

Column: Table_1.xlsx-Sheet4-Unnamed_40
Caption: sets related to mitochondria and 1571 unique genes were ultimately screened as Mito-RGs ( **Supplementary Table 1**)  Click here for additional data file
Genes (10): APOOL EMC8 MICOS10 THEM4 VAT1 TMEM70 NDUFS6 CHCHD6 ROMO1 MRPS30

Column: Table_1.xlsx-Sheet4-Unnamed_41
Caption: sets related to mitochondria and 1571 unique genes were ultimately screened as Mito-RGs ( **Supplementary Table 1**)  Click here for additional data file
Genes (10): AFG3L2 PITRM1 NDUFS8 CHCHD1 MT-ATP6 CYC1 FUNDC1 WARS2 PPOX TMEM11

Column: Table_1.xlsx-Sheet4-Unnamed_42
Caption: sets related to mitochondria and 1571 unique genes were ultimately screened as Mito-RGs ( **Supplementary Table 1**)  Click here for additional data file
Genes (10): NDUFV2 MT-ATP8 LRRK2 MICU1 TOMM34 MCU DBT ROMO1 MCUB MRPL28

Column: Table_1.xlsx-Sheet4-Unnamed_43
Caption: sets related to mitochondria and 1571 unique genes were ultimately screened as Mito-RGs ( **Supplementary Table 1**)  Click here for additional data file
Genes (10): MRPL52 UQCR11 DLAT MT-CO1 NDUFV3 TXNRD2 RHOT1 SMDT1 RACK1 CYC1

Column: Table_1.xlsx-Sheet4-Unnamed_44
Caption: sets related to mitochondria and 1571 unique genes were ultimately screened as Mito-RGs ( **Supplementary Table 1**)  Click here for additional data file
Genes (10): NDUFA13 SFXN1 ISCA2 COX7B2 MTHFS RAB32 PEMT SYNJ2BP MT-CYB DNA2

Column: Table_1.xlsx-Sheet4-Unnamed_45
Caption: sets related to mitochondria and 1571 unique genes were ultimately screened as Mito-RGs ( **Supplementary Table 1**)  Click here for additional data file
Genes (10): TIMM17A IMMT TXNIP NDUFAF1 SCO2 MT-ND1 MFN1 IMMP1L DMPK HYKK

Column: Table_1.xlsx-Sheet4-Unnamed_46
Caption: sets related to mitochondria and 1571 unique genes were ultimately screened as Mito-RGs ( **Supplementary Table 1**)  Click here for additional data file
Genes (9): MRPL21 MT-ND2 ACAA2 SLC27A3 IMMP1L ATP5MG DNAJC11 ACSM2A NDUFB11

Column: Table_1.xlsx-Sheet4-Unnamed_47
Caption: sets related to mitochondria and 1571 unique genes were ultimately screened as Mito-RGs ( **Supplementary Table 1**)  Click here for additional data file
Genes (9): MTLN COA1 PRELID3A MICU2 MT-ND3 ABCB8 EARS2 TOMM40 DMAC2

Column: Table_1.xlsx-Sheet4-Unnamed_48
Caption: sets related to mitochondria and 1571 unique genes were ultimately screened as Mito-RGs ( **Supplementary Table 1**)  Click here for additional data file
Genes (9): MRPL3 AGK MRPS27 FOXRED1 MTX2 MT-ND4 MRPL10 ETFDH ECI2

Column: Table_1.xlsx-Sheet4-Unnamed_49
Caption: sets related to mitochondria and 1571 unique genes were ultimately screened as Mito-RGs ( **Supplementary Table 1**)  Click here for additional data file
Genes (9): MICU2 RDH13 HAX1 NAXE PMPCA NDUFA12 FARS2 MT-ND4L MFF

Column: Table_1.xlsx-Sheet4-Unnamed_50
Caption: sets related to mitochondria and 1571 unique genes were ultimately screened as Mito-RGs ( **Supplementary Table 1**)  Click here for additional data file
Genes (8): MRPL55 SARM1 PARK7 WDR93 SAMM50 BAK1 MT-ND5 TIMM44

Column: Table_1.xlsx-Sheet4-Unnamed_51
Caption: sets related to mitochondria and 1571 unique genes were ultimately screened as Mito-RGs ( **Supplementary Table 1**)  Click here for additional data file
Genes (9): MTERF4 PHB2 ABCB10 SNCA SLC25A19 NDUFA1 MTG2 ATP5PD YME1L1

Column: Table_1.xlsx-Sheet4-Unnamed_52
Caption: sets related to mitochondria and 1571 unique genes were ultimately screened as Mito-RGs ( **Supplementary Table 1**)  Click here for additional data file
Genes (9): NDUFA2 TIMM10B DMAC1 VAT1 SLC25A25 NNT DNAJC19 SCO1 MTHFD2

Column: Table_1.xlsx-Sheet4-Unnamed_53
Caption: sets related to mitochondria and 1571 unique genes were ultimately screened as Mito-RGs ( **Supplementary Table 1**)  Click here for additional data file
Genes (8): TIMM13 PISD NADK2 BID PITRM1 NDUFA3 CLPX CIDEA

Column: Table_1.xlsx-Sheet4-Unnamed_54
Caption: sets related to mitochondria and 1571 unique genes were ultimately screened as Mito-RGs ( **Supplementary Table 1**)  Click here for additional data file
Genes (8): MCUR1 GRPEL2 OLFM4 ME3 SAMM50 COXFA4 TIMM10 PTPMT1

Column: Table_1.xlsx-Sheet4-Unnamed_55
Caption: sets related to mitochondria and 1571 unique genes were ultimately screened as Mito-RGs ( **Supplementary Table 1**)  Click here for additional data file
Genes (8): OMA1 PINK1 MPC2 MRPL28 TIMM9 SDHAF4 MRPS30 NDUFA5

Column: Table_1.xlsx-Sheet4-Unnamed_56
Caption: sets related to mitochondria and 1571 unique genes were ultimately screened as Mito-RGs ( **Supplementary Table 1**)  Click here for additional data file
Genes (8): SLC25A26 FUNDC2 TIMM10B TXNRD2 NDUFA6 CPS1 FASTK TIMM8B

Column: Table_1.xlsx-Sheet4-Unnamed_57
Caption: sets related to mitochondria and 1571 unique genes were ultimately screened as Mito-RGs ( **Supplementary Table 1**)  Click here for additional data file
Genes (8): BNIP3 CKMT1B ADHFE1 NDUFA7 MRPL46 TIMM10 MTHFS PRDX3

Column: Table_1.xlsx-Sheet4-Unnamed_58
Caption: sets related to mitochondria and 1571 unique genes were ultimately screened as Mito-RGs ( **Supplementary Table 1**)  Click here for additional data file
Genes (7): CREB1 ATP5MGL AFG3L2 NDUFA8 CKMT2 SPG7 TXNIP

Column: Table_1.xlsx-Sheet4-Unnamed_59
Caption: sets related to mitochondria and 1571 unique genes were ultimately screened as Mito-RGs ( **Supplementary Table 1**)  Click here for additional data file
Genes (7): UQCRQ ATP5MG TOMM34 MIMS2 PABPC5 UQCC3 NDUFA9

Column: Table_1.xlsx-Sheet4-Unnamed_60
Caption: sets related to mitochondria and 1571 unique genes were ultimately screened as Mito-RGs ( **Supplementary Table 1**)  Click here for additional data file
Genes (8): APOO COQ2 MRPS28 PRELID3A COX20 ACSM6 NDUFA10 ACOT2

Column: Table_1.xlsx-Sheet4-Unnamed_61
Caption: sets related to mitochondria and 1571 unique genes were ultimately screened as Mito-RGs ( **Supplementary Table 1**)  Click here for additional data file
Genes (8): MRPS18B CS MUL1 MRPL53 COX18 MTX2 HTD2 NDUFAB1

Column: Table_1.xlsx-Sheet4-Unnamed_62
Caption: sets related to mitochondria and 1571 unique genes were ultimately screened as Mito-RGs ( **Supplementary Table 1**)  Click here for additional data file
Genes (8): PPM1K NDUFB1 MRPL42 YKT6 MRPL54 UQCR11 L2HGDH COA3

Column: Table_1.xlsx-Sheet4-Unnamed_63
Caption: sets related to mitochondria and 1571 unique genes were ultimately screened as Mito-RGs ( **Supplementary Table 1**)  Click here for additional data file
Genes (8): RAB32 CYP11A1 TIMM21 FARS2 NDUFB2 THEM4 SLC8B1 MRPL13

Column: Table_1.xlsx-Sheet4-Unnamed_64
Caption: sets related to mitochondria and 1571 unique genes were ultimately screened as Mito-RGs ( **Supplementary Table 1**)  Click here for additional data file
Genes (7): TMEM177 NDUFB3 IMMT SLC25A4 CHCHD1 CYP27A1 MRPL18

Column: Table_1.xlsx-Sheet4-Unnamed_65
Caption: sets related to mitochondria and 1571 unique genes were ultimately screened as Mito-RGs ( **Supplementary Table 1**)  Click here for additional data file
Genes (8): DNAJC15 ALDH1L2 NDUFB4 CHCHD6 SFXN2 SLC27A3 YME1L1 MRPL15

Column: Table_1.xlsx-Sheet4-Unnamed_66
Caption: sets related to mitochondria and 1571 unique genes were ultimately screened as Mito-RGs ( **Supplementary Table 1**)  Click here for additional data file
Genes (8): CLU RAI1 LIAS NDUFB5 TIMM21 SLC25A6 NAGS MGARP

Column: Table_1.xlsx-Sheet4-Unnamed_67
Caption: sets related to mitochondria and 1571 unique genes were ultimately screened as Mito-RGs ( **Supplementary Table 1**)  Click here for additional data file
Genes (8): MRPL22 SFXN4 ZBTB6 DBT UQCR10 NDUFB6 HIBADH TMEM11

Column: Table_1.xlsx-Sheet4-Unnamed_68
Caption: sets related to mitochondria and 1571 unique genes were ultimately screened as Mito-RGs ( **Supplementary Table 1**)  Click here for additional data file
Genes (8): TIMM22 LRRK2 NDUFB7 RHOT2 ABCB8 MTHFD2 ECI1 DNAJC15

Column: Table_1.xlsx-Sheet4-Unnamed_69
Caption: sets related to mitochondria and 1571 unique genes were ultimately screened as Mito-RGs ( **Supplementary Table 1**)  Click here for additional data file
Genes (8): NDUFB8 SLC25A6 CLPX MRPL3 MTX3 DECR1 MCU MRPL52

Column: Table_1.xlsx-Sheet4-Unnamed_70
Caption: sets related to mitochondria and 1571 unique genes were ultimately screened as Mito-RGs ( **Supplementary Table 1**)  Click here for additional data file
Genes (8): MMAA POLG2 SMDT1 NDUFB9 MPC1L UQCR10 POLR1G SLC25A29

Column: Table_1.xlsx-Sheet4-Unnamed_71
Caption: sets related to mitochondria and 1571 unique genes were ultimately screened as Mito-RGs ( **Supplementary Table 1**)  Click here for additional data file
Genes (8): TIMM22 DGUOK ADAM28 CA5B NDUFB10 SFXN1 NDUFS7 MRPL10

Column: Table_1.xlsx-Sheet4-Unnamed_72
Caption: sets related to mitochondria and 1571 unique genes were ultimately screened as Mito-RGs ( **Supplementary Table 1**)  Click here for additional data file
Genes (8): RDH13 ME3 HSD17B10 NDUFC1 DLAT MIEF2 TOMM20 TOMM20L

Column: Table_1.xlsx-Sheet4-Unnamed_73
Caption: sets related to mitochondria and 1571 unique genes were ultimately screened as Mito-RGs ( **Supplementary Table 1**)  Click here for additional data file
Genes (8): NDUFC2 COX6B2 FDX2 CHCHD10 MRPS30 MFN2 HADHA DLD

Column: Table_1.xlsx-Sheet4-Unnamed_74
Caption: sets related to mitochondria and 1571 unique genes were ultimately screened as Mito-RGs ( **Supplementary Table 1**)  Click here for additional data file
Genes (8): DLST MICOS13 PPARGC1A HOGA1 SCO2 TOMM5 NDUFS1 MRPL58

Column: Table_1.xlsx-Sheet4-Unnamed_75
Caption: sets related to mitochondria and 1571 unique genes were ultimately screened as Mito-RGs ( **Supplementary Table 1**)  Click here for additional data file
Genes (7): SARDH LYN NDUFS2 PARK7 JTB MTX3 CPT1C

Column: Table_1.xlsx-Sheet4-Unnamed_76
Caption: sets related to mitochondria and 1571 unique genes were ultimately screened as Mito-RGs ( **Supplementary Table 1**)  Click here for additional data file
Genes (6): DNA2 DHRS4 NDUFS3 PHB2 NDUFA11 NDUFS7

Column: Table_1.xlsx-Sheet4-Unnamed_77
Caption: sets related to mitochondria and 1571 unique genes were ultimately screened as Mito-RGs ( **Supplementary Table 1**)  Click here for additional data file
Genes (7): NDUFV1 UQCRHL ABAT SLC25A25 BRD8 CNP NSUN4

Column: Table_1.xlsx-Sheet4-Unnamed_78
Caption: sets related to mitochondria and 1571 unique genes were ultimately screened as Mito-RGs ( **Supplementary Table 1**)  Click here for additional data file
Genes (7): DTYMK CIDEA CNR1 TOMM20L NDUFS4 MICOS10 FASTK

Column: Table_1.xlsx-Sheet4-Unnamed_79
Caption: sets related to mitochondria and 1571 unique genes were ultimately screened as Mito-RGs ( **Supplementary Table 1**)  Click here for additional data file
Genes (7): CHCHD10 PTPMT1 NDUFS5 PRDX3 AGXT MT-ATP6 MRPL55

Column: Table_1.xlsx-Sheet4-Unnamed_80
Caption: sets related to mitochondria and 1571 unique genes were ultimately screened as Mito-RGs ( **Supplementary Table 1**)  Click here for additional data file
Genes (7): ECHS1 MT-ATP8 DNAJC19 TOMM5 NDUFS6 OMA1 AFG3L2

Column: Table_1.xlsx-Sheet4-Unnamed_81
Caption: sets related to mitochondria and 1571 unique genes were ultimately screened as Mito-RGs ( **Supplementary Table 1**)  Click here for additional data file
Genes (6): STARD3 ACSF3 SLC25A26 CHCHD4 NDUFS8 MT-CO1
